Paper: PMC12618068 (part 3 of 3)
Gene lists read by software from the paper's tables and supplementary files (Rummagene). Names were converted to human gene symbols, whatever the organism studied; row order is not kept.

Column: jci-135-182100-s300.xlsx-Figure_S13-heatmap_with_ptbp2
Genes (1042): A2M, AARD, ABCA6, ABCA8, ABCA9, ABCC9, ACAN, ACKR3, ACKR4, ACTC1, ADA2, ADAM19, ADAMTSL1, ADCY1, ADD2, ADGRG1, ADGRG6, ADGRL4, ADH1B, ADRA2A, AFF3, AGPAT1, AGTR1, AHNAK, AJAP1, AK6, AKAP12, AKR1C1, ALCAM, ALDH1A1, ALDH1A3, ALG3, ALG8, ALPL, ALX4, AMIGO2, ANKRD1, ANKRD35, ANO4, APCDD1, APOBEC3C, APOE, APOL1, APOL3, AQP1, AQP9, AR, ARGLU1, ARL6IP4, ASS1, ATF4, ATF5, ATG3, ATP5MC2, ATP5ME, ATP5PD, ATP5PF, ATP6V0E1, ATP6V1G2, ATP8B4, AURKAIP1, BAD, BCAM, BCAS1, BCAS2, BDKRB1, BET1L, BGN, BHLHE22, BLCAP, BMP4, BRINP1, BRK1, BST2, BTF3, C10orf105, C11orf87, C19orf53, C1R, C1orf115, C1orf54, C2, C3, CA12, CACNB4, CACNG7, CADM1, CAMK2N1, CAV1, CBX3, CCAR1, CCDC107, CCDC112, CCDC12, CCDC124, CCDC137, CCDC144A, CCDC59, CCDC85A, CCDC85C, CCL2, CCN2, CCN4, CCN5, CCNB2, CD14, CD34, CD40, CD70, CD9, CDA, CDH18, CDH2, CDON, CEMIP, CENPX, CEP112, CEP290, CERS4, CFAP36, CFB, CFD, CH25H, CHAC1, CHCHD10, CHCHD5, CHDH, CHI3L1, CHMP2A, CHMP4A, CHP1, CHRDL1, CHST15, CLASRP, CLCA2, CLDN11, CLDN23, CLEC2B, CLEC3B, CLGN, CLK1, CLK4, CLTB, CLU, CMAS, CMKLR1, CNN1, CNPY2, COA4, COA6, COA8, COL11A1, COL14A1, COL16A1, COL4A1, COL4A2, COL7A1, COL8A1, COLEC12, COMMD6, COMP, COPS9, COX4I1, COX5B, COX6C, COX7A1, CPA4, CPB1, CPE, CPM, CPXM1, CPXM2, CPZ, CRACD, CRIP1, CRLF1, CSGALNACT1, CSTA, CTF1, CTSC, CTSK, CTSL, CTSZ, CWC22, CWC27, CXCL8, CYP19A1, CYP24A1, CYP2S1, CYP7B1, DACT1, DAPK1, DBI, DBNDD1, DCAF12, DCN, DDAH1, DDX3Y, DDX46, DDX59, DEK, DEMA1, DEPP1, DEPTOR, DESI2, DIO2, DISP2, DMKN, DNAJB11, DNAJC2, DNAJC24, DNALI1, DNTTIP2, DPT, DPYSL4, DSP, DST, DTX4, DUSP23, EBNA1BP2, ECHDC3, EDF1, EDIL3, EEF1AKMT3, EEF1B2, EEF1D, EEF1G, EFNB3, EGFL6, EGR1, EGR2, EI24, EIF1AY, EIF3D, EIF3G, EIF3H, ELAPOR2, ELN, ELOB, ELOC, ELOVL1, ELOVL2, EMB, EMILIN1, EMILIN2, EN1, ENPP2, ENTREP3, EPDR1, EPHB6, ERAP2, ERG28, ESF1, ETAA1, ETFB, ETNK2, EVI2A, EVI2B, EXPH5, EYA4, F2R, F2RL2, FABP3, FAIM2, FAM107B, FAM162B, FAM50A, FBL, FBLN1, FBLN2, FBLN7, FBN1, FBN2, FDX2, FGF10, FGF13, FGF18, FGF9, FGL2, FHL2, FKBP1A, FKBP3, FLG, FLOT2, FMO1, FMO2, FMOD, FNDC1, FNTA, FOS, FOSB, FOXC2, FOXF1, FOXL2, FOXL2NB, FOXQ1, FRMPD4, FTL, FXR1, G0S2, G6PC3, GABARAP, GADD45A, GADD45GIP1, GALNT13, GALNT14, GALNT15, GATD3, GDF10, GDF6, GGCT, GLDN, GLI1, GNAO1, GNAS, GNAZ, GNL3, GOLGA4, GPATCH4, GPC3, GPR137, GPR137B, GPR68, GPRC5A, GPRC5B, GPX3, GPX4, GREM2, GRIA1, GRIK2, GRIN2D, GSTM1, GSTM5, GSTO2, GTF3A, GTF3C6, GTSF1, GYPC, H1-2, HAPLN1, HAPLN3, HAS2, HEBP2, HGF, HGSNAT, HHEX, HMCN1, HMGA2, HMGB2, HMGN2, HMGN3, HNRNPA1, HNRNPA2B1, HNRNPD, HNRNPU, HOMER3, HORMAD1, HOXA1, HOXA13, HOXB13, HOXB3, HOXB4, HOXB5, HOXB6, HOXB7, HOXB8, HOXB9, HOXC10, HOXC11, HOXC8, HOXD10, HOXD11, HOXD13, HR, HRAS, HRK, HSBP1L1, HSD11B1, HSPA2, HSPB8, HTATSF1, HTR2B, ICAM1, ID1, ID3, IFI27, IFIT1, IFT22, IFT74, IFTAP, IGDCC4, IGF2, IGFBP2, IGFBP5, IGFBP6, IGFBP7, IGSF10, IK, IKZF4, IL13RA2, IL18R1, IL20RB, IL33, IL33R, ING2, INHBA, INHBB, INMT, INSYN2B, INTS5, IRAG1, IRF4, IRX6, ISG15, ISL2, ISM1, ITGA11, ITGA8, ITGAE, ITGB2, ITIH5, JAGN1, JAM2, JUP, KCNA4, KCND2, KCNH1, KCNH5, KCNJ15, KCNJ6, KCNK15, KCNK9, KCNQ5, KDM5D, KHDRBS3, KIAA1586, KIT, KIZ, KLF14, KRT19, KRT7, KRTAP2-3, KTN1, L1CAM, LAMA2, LAMA5, LAMTOR2, LARP7, LDLRAD4, LEO1, LGALS9, LHX9, LIMCH1, LIMS2, LIPC, LMBR1L, LOC102724560, LOC105373989, LOC107987020, LPXN, LRRC15, LRRC25, LRRC32, LRRN4CL, LSP1, LTBP1, LTBP2, LTV1, LUC7L3, LUM, LXN, LY6K, LYAR, LYPD6, MAB21L1, MAF, MAFB, MAGEF1, MAGOH, MAMDC2, MAN1C1, MANF, MAOA, MARCHF4, MATN2, MBP, MC4R, MCEE, MDK, MEA1, MED4, MEDAG, MEOX2, MEST, METTL5, MFAP3L, MFAP5, MGP, MGST1, MICAL2, MICOS13, MITD1, MIX23, MLLT11, MMD, MMGT1, MMP1, MMP27, MMP3, MNAT1, MOCS2, MOSPD3, MPHOSPH10, MPHOSPH6, MPPED2, MRFAP1L1, MRPL1, MRPL14, MRPL27, MRPL32, MRPL33, MRPL40, MRPL54, MRPL57, MRPS15, MRPS26, MRPS7, MSC, MSMO1, MSX2, MT-ATP8, MT-CO1, MT-CO2, MT-ND3, MT-ND5, MTIF2, MTIF3, MX2, MYL6B, MYL9, MYLIP, MZT2A, MZT2B, NACA, NCBP2AS2, NDNF, NDUFA1, NDUFA13, NDUFA5, NDUFAF2, NDUFAF8, NDUFB1, NDUFB10, NDUFB2, NDUFB3, NDUFB6, NDUFB8, NDUFB9, NDUFS5, NDUFS6, NEDD8, NES, NFU1, NHERF2, NID2, NINJ2, NKX2-6, NLGN4X, NLGN4Y, NOB1, NOL7, NOP53, NOP56, NOSIP, NOTCH3, NOX4, NPBWR1, NPIPA5, NPTX1, NR0B1, NR4A2, NR5A2, NREP, NRM, NRN1, NSA2, NSRP1, NT5C3B, NTF3, NTM, NTN1, NTRK2, NUCB2, NUCLEOLIN, NUDT2, NUPR1, OAS2, OLFM2, OLFML2A, OMD, OPCML, OPTN, OSR1, OSR2, OXTR, PAX3, PAX8, PCBP3, PCDH10, PCDH7, PCSK2, PCSK9, PDAP1, PDCD10, PDCD5, PDE1C, PDE3A, PDE5A, PDGFD, PDGFRL, PDPN, PEAR1, PET100, PFDN4, PFDN5, PGAP2, PGM5, PHACTR3, PI16, PIANP, PIEZO2, PIGV, PIGZ, PIK3IP1, PIN1, PIN4, PITX1, PKD1L2, PLA2G2A, PLAAT4, PLEKHA2, PLEKHA6, PLPP2, PLPP4, PLXDC1, PLXDC2, PLXNC1, PNLDC1, PNMA2, PNRC2, POLR2J, PORCN, POSTN, POU2F2, PPARGC1A, PPDPF, PPL, PPP1R14A, PPP1R14C, PQBP1, PRAG1, PRELP, PREX2, PRKG2, PRLR, PRPF39, PRR15, PRRG3, PSG1, PSG4, PSMA7, PSMC3, PSMC5, PSMC6, PTDSS1, PTGDS, PTGER1, PTGER2, PTGER3, PTGIS, PTN, PTPN20, PTPRN, PTPRU, PTS, PTX3, RAB13, RAB27B, RAB38, RAB3B, RAC2, RANBP3L, RAP2C, RARRES1, RARRES2, RASIP1, RASL11A, RASL12, RBIS, RBM34, RBM41, RBM6, RBPMS, RETREG1, REXO2, RGCC, RGS2, RGS4, RGS7, RHOG, RIDA, RIMS1, RIPOR3, RNF26, ROBO2, ROMO1, RPL10A, RPL11, RPL12, RPL13, RPL14, RPL18A, RPL19, RPL21, RPL22L1, RPL23, RPL23A, RPL24, RPL26, RPL27, RPL27A, RPL29, RPL3, RPL31, RPL32, RPL34, RPL35, RPL36, RPL36AL, RPL37, RPL37A, RPL38, RPL5, RPL6, RPL7, RPL7A, RPL8, RPL9, RPLP1, RPLP2, RPS11, RPS12, RPS15, RPS15A, RPS16, RPS17, RPS18, RPS19, RPS19BP1, RPS2, RPS20, RPS21, RPS24, RPS25, RPS26, RPS27, RPS27A, RPS28, RPS29, RPS3, RPS3A, RPS4X, RPS4Y1, RPS5, RPS6, RPS8, RPS9, RRBP1, RRS1, RSPO3, RSPO4, RTL8A, RTN4RL2, RUBCNL, RUNX3, RXFP1, S100A10, S100A13, S100A6, SACK1D, SAFB2, SAMD11, SAMD5, SARNP, SBSN, SCAMP2, SCAMP5, SCAND1, SCARA5, SCN9A, SDF2L1, SDHAF4, SDK1, SEC61G, SECTM1, SEL1L3, SELENOH, SELENOP, SEM1, SEMA3B, SEMA3F, SEMA5A, SERINC2, SERPINB2, SERPINB7, SERPING1, SERTAD4, SEZ6L2, SFRP2, SGCD, SHANK2, SHC2, SHISA3, SIDT2, SIM1, SIM2, SIPA1L2, SIRPB1, SIX2, SLC12A8, SLC14A1, SLC29A1, SLC2A1, SLC35H1, SLC38A4, SLC39A8, SLC40A1, SLC43A3, SLC47A1, SLC48A1, SLC4A4, SLC5A3, SLC5A6, SLC61A1, SLC67A1, SLC68A1, SLC6A6, SLC7A5, SLC7A7, SLC8A1, SLIRP, SMARCB1, SMARCD3, SMIM26, SMOC1, SMOC2, SMS, SNAI1, SNAPC5, SNCA, SNED1, SNRNP25, SNRPD2, SNRPE, SNRPF, SNRPG, SNW1, SNX10, SNX11, SOD3, SOX11, SOX9, SP100, SP9, SPINT2, SPON1, SPON2, SPPL3, SPRY1, SRD5A2, SRP14, SRSF5, SRY, SSB, SSBP1, SSTR1, ST8SIA1, STEAP4, STK32B, STMN2, STON2, STRA6, STRADB, STUM, STX4, SULF1, SULF2, SULT1B1, SURF2, SVBP, SYNE1, SYNE2, SYNGR2, SYNGR3, SYNPO, SYPL2, SYT14, SYT7, TACSTD2, TAF12, TAF13, TAF15, TAF1D, TAFA5, TAGLN, TATDN1, TBC1D19, TBCA, TBX1, TCEAL3, TCEAL4, TCF21, TENM2, TENT5C, TEX261, TFAP2A, TFPT, TGFBI, TGM2, THAP4, THBD, THBS1, THOC7, THYN1, TIAM1, TIMM10, TIMM21, TIMM9, TIPE3, TLCD3A, TLE5, TLR4, TMA7, TMEM116, TMEM138, TMEM176A, TMEM176B, TMEM179B, TMEM216, TMEM255A, TMEM37, TMEM42, TMEM59L, TMEM64, TMSB10, TMSB4X, TMTC1, TNC, TNFAIP6, TNFRSF11B, TNFRSF19, TNFRSF1B, TNFSF10, TNFSF9, TNNT1, TNXB, TOMM7, TP53I11, TP53TG3D, TPM1, TPM2, TPR, TPRG1, TPT1, TRHDE, TRIB3, TRIM14, TRIM58, TRIM67, TRPC6, TSPAN13, TSPAN18, TTC1, TXN, UACA, UBL5, UBXN1, UCHL1, UFC1, UFM1, UPF3B, UQCC2, UQCRB, UQCRH, USB1, USE1, USP9Y, UTP14A, UTP3, UTY, VAMP5, VANGL2, VAT1L, VIT, VSIR, WASHC2C, WFDC1, WNK4, WNT16, WNT2, WNT2B, WNT5A, XAF1, XCR1, XG, XPA, XPNPEP2, YBX1, YTHDC1, ZC3H15, ZCRB1, ZDHHC4, ZFPM2, ZFY, ZIC1, ZIC4, ZNF146, ZNF23, ZNF277, ZNF32, ZNF354A, ZNF365, ZNF385D, ZNF428, ZNF467, ZNF480, ZNF704, ZNF76, ZNF804A, ZNHIT1, ZRSR2, ZSWIM7
